Paper: PMC11418113
Source: Rummagene, which extracts columns of genes from supplementary tables. Genes are given as human symbols even where the study used another organism, and not in the table's order.

Column: mmc4.docx-0-C1
Genes (15): COL1A1, COL5A1, COL8A2, COMP, CXCL14, FBLN2, IGF2, MFAP2, MFAP4, MFAP5, MMP11, NUAK1, PXDN, SOX11, TCF7L1

Column: mmc4.docx-0-C2
Genes (24): AGR2, C6, CLDN10, COLEC11, DEFB1, DUSP4, FCGBP, GCNT3, KCNN4, KRT23, LCN2, MGLL, MLPH, MUC5B, NME5, NPDC1, PAEP, PLPP2, RAB25, SCGB2A1, SCGB2A2, SERPINA5, TFF3, TSPAN1

Column: mmc4.docx-0-C3
Genes (17): BBOX1, CACNA1F, CDKN2A, CEP55, CP, CXCL10, DEFB1, HCRTR1, HTR3A, IFI27, IFI6, ISG15, KLK7, LAMP3, LCN2, VTCN1, WNT1

Column: mmc4.docx-0-C4
Genes (13): BMP7, CACNA2D2, CLDN6, HMGA2, LGR5, LHX1, LRP4, MEST, NEK2, PLAC1, RAD51AP1, SOX11, ZIC1

Column: mmc5.docx-0-Subtype_1
Genes (5): COL1A1, CXCL14, MFAP5, MMP11, PXDN

Column: mmc5.docx-0-Subtype_1_1; mmc5.docx-0-Subtype_4_1
Genes (9): CDKN2A, CLDN10, CP, IFI27, IFI6, ISG15, KLK7, SCGB2A1, TSPAN1

Column: mmc5.docx-0-Subtype_2
Genes (21): AGR2, AGR3, CCDC146, CIMAP3, FHAD1, HOATZ, LRRIQ1, MGLL, MGST1, MS4A8, NPDC1, RASD1, RSPH1, S100A2, S100A4, SCGB1D4, SCGB2A1, SPAG17, TPPP3, TSPAN1, UBB

Column: mmc5.docx-0-Subtype_2_1
Genes (10): CDKN2A, CP, CRABP2, CXCL8, IFI27, IFI6, ISG15, KLK7, NTS, SST

Column: mmc5.docx-0-Subtype_3
Genes (8): CDKN2A, CP, IFI27, IFI6, ISG15, KLK7, NTS, SST

Column: mmc5.docx-0-Subtype_3_1
Genes (13): AGR3, CAPS, CCDC146, CFAP43, FHAD1, LGR5, MGST1, MS4A8, S100A2, SCGB2A1, SPAG17, TSPAN1, UBB
